Source: Rummagene, which extracts columns of genes from supplementary tables. Genes are given as human symbols even where the study used another organism, and not in the table's order.

Genes (5): PI3 SERPINA4 SERPINB1 SERPINB5 SERPINB6
Column: Data_Sheet_1.docx-2-PI1

Paper: PMC13739778
